Paper: PMC9301387
Source: Rummagene, which extracts columns of genes from supplementary tables. Genes are given as human symbols even where the study used another organism, and not in the table's order.

Column: fgene-13-913743.nxml--Covariates
Caption: HCC, TRIM16L, TIRM17, and TRIM6 were linked to the poor DFS of HBV-related HCC (**Table 2**)  The correlation of TRIM genes with the DFS of HBV-positive HCC patients dependent on multivariate analysis in TCGA cohortupTRIM16TRIM16LTRIM17TRIM31TRIM32TRIM37TRIM45TRIM46TRIM47TRIM50TRIM54TRIM59TRIM6TRIM62TRIM65TRIM7TRIM71
Genes (16): TRIM16 TRIM17 TRIM31 TRIM32 TRIM37 TRIM45 TRIM46 TRIM47 TRIM50 TRIM54 TRIM59 TRIM6 TRIM62 TRIM65 TRIM7 TRIM71
